Gene lists read by software from the paper's tables and supplementary files (Rummagene). Names were converted to human gene symbols, whatever the organism studied; row order is not kept.

Genes (11): ADAM12 ASPN BTNL2 COG5 DUS4L FRZB IL1B NME8 RBFOX1 RHOB SMAD3
Column: 12881_2017_Article_423.nxml--Gene
Caption: judged by random re-genotyping of 10% of the samples by direct sequencing analysis. Table **3**  Comparison of allele frequencies of the 15 variants between cases and controlsA2BP1ADAM12rs1044122rs1871054ASPNBTNL2COG5DUS4LFRZBHLAIL1Brs1143633RHOBSMAD3TXNDC3

Paper: PMC5485673
